Gene lists read by software from the paper's tables and supplementary files (Rummagene). Names were converted to human gene symbols, whatever the organism studied; row order is not kept.

Genes (235): ABCB4 ABCE1 ADA ADSS2 AHCY AIFM1 AMT APOA5 ARF1 BCKDHA BCKDHB BDP1 BTF3 CCL19 CCL4 CCT2 CCT3 CCT4 CCT5 CCT6A CCT7 CCT8 CDC5L CELF1 CELF2 CETN2 CHD1 CLC CNOT4 CNOT9 CPPED1 CS CSE1L CYP19A1 DBR1 DBT DCP2 DDX19B DDX39B DDX5 DDX60 DHODH DHX15 DHX57 DHX9 DKC1 EDF1 EFTUD2 EIF3A EIF3B EIF3C EIF3D EIF3E EIF3F EIF3G EIF3H EIF3I EIF3L EIF3M EIF4A3 EIF4G1 EIF5A EPS15 ERH FH FLNA FLVCR2 GAK GAPDH GBP2 GCH1 GCN1 GLS GPI H2BC21 HDAC1 HM13 HMGB1 HMGB2 HPRT1 HSP90B1 HSPA1A HSPA2 HSPD1 ISYNA1 KAT2A LCMT2 LSM3 LSM7 MBOAT2 MCM2 MCM3 MCM4 MCM5 MCM7 MDM2 METAP2 MORC1 MSH6 MT-ATP6 MT-ND6 NAB2 NCBP2 NFS1 NOP56 NOP58 NPLOC4 NR2E3 NSF OAT OLA1 PABPC1 PABPN1 PAIP1 PARK7 PDX1 PGM1 PHB2 PNP POLR2A POLR2B POLR2C PPEF1 PRMT1 PRPF19 PRPF6 PRPF8 PSMC1 PSMC2 PSMC4 PSMC5 PSMD14 PTBP1 PTGES3 RAB18 RAB2A RAB6A RACK1 RAN RANBP1 RAP2A REEP5 RFC1 RFC2 RFC3 RFC4 RPA1 RPL19 RPL21 RPL23 RPL27 RPL28 RPL29 RPL3 RPL31 RPL32 RPL34 RPL35 RPL36 RPL36A RPL37 RPL37A RPL38 RPL4 RPL5 RPL6 RPLP1 RPN1 RPN2 RPS10 RPS11 RPS12 RPS15 RPS16 RPS18 RPS19 RPS2 RPS21 RPS24 RPS25 RPS26 RPS27 RPS3A RPS4X RPS9 RRS1 SDHA SDHB SDHD SEC24A SEC61A1 SEC63 SF1 SF3A3 SF3B1 SF3B2 SF3B3 SF3B6 SMARCA1 SNRNP200 SNRNP40 SNRPA SNRPD1 SNRPD2 SNU13 SPC25 SRP14 SRP54 SRPRB SRSF12 SRSF4 STK3 SUB1 SUCLG1 SUMO1 SUPT4H1 SUPT5H TCP1 THOC2 TIMM44 TKT TOP2A TRA2B TRAF3IP2 TSN UBC UBP1 UFD1 UPF1 UQCRC1 UQCRC2 VCP WIPI1 WNT2 WTAP
Column: 41564_2023_1497_MOESM8_ESM.xlsx-16_h_p_i-Gene_Symbol
Caption: 1 (HDAC1), chromodomain-helicase-DNA-binding (CHD1) proteins and five other PfAP2s (Fig. 4h,i and Supplementary Data **6**)  PfAP2-P associated proteins identified at 16 h.p.i. and 40 h.p.i. using immunoprecipitation and mass spectrometry

Genes (192): ABCE1 ADA ADSS2 AHCY AK1 AMT AP1M1 APEX1 APOA5 ARF1 BCKDHA BCKDHB BDP1 BNIP1 BTF3 CCL4 CCT2 CCT3 CCT4 CCT5 CCT7 CCT8 CELF1 CELF2 CETN1 CETN2 CETN3 CHD1 CLC CLK1 CNOT4 DBR1 DBT DDX19B DDX39B DDX5 DHX8 DKC1 DNAJB6 EDF1 EFTUD2 EIF3A EIF3B EIF3C EIF3D EIF3E EIF3H EIF3M EIF4A3 EIF4G1 EIF5A EPS15 ERH FH FLNA GAK GAPDH GAR1 GBP2 GCH1 GCN1 GLS H2BC21 HDAC1 HM13 HMGB1 HPRT1 HSP90B1 HSPA2 HSPD1 ISYNA1 KRIT1 LCMT2 MCM2 MCM3 MCM4 MCM5 MCM6 MDM2 METAP2 MIF MORC1 MSH6 MT-ATP6 NCBP2 NMT1 NOP56 NOP58 NPLOC4 NR2E3 NTF4 PABPC1 PABPN1 PAIP1 PGM1 PLVAP PNP POLR2A POLR2B PRPF19 PRPF6 PRPF8 PSMC1 PSMC2 PSMC4 PSMC5 PTGES3 RAB2A RAB6A RAN RANBP1 RAP2A REEP5 RFC1 RFC3 RFC4 RFC5 RPA1 RPL21 RPL23 RPL27 RPL28 RPL29 RPL3 RPL31 RPL35 RPL36 RPL36A RPL37A RPL38 RPL4 RPL5 RPL6 RPLP1 RPN1 RPS11 RPS12 RPS15 RPS18 RPS19 RPS2 RPS21 RPS24 RPS25 RPS26 RPS27 RPS3A RPS4X RPS9 RTCB SCFD1 SDHA SEC13 SEC24A SEC61A1 SEC62 SEC63 SF1 SF3A1 SF3A3 SF3B3 SMARCA1 SMC1A SMC3 SNRNP200 SNRPA SNRPD1 SNU13 SRP19 SRP54 SRPRB SRSF12 SRSF4 STK3 SUCLG1 SUMO1 TCP1 THOC2 TMEM171 TOP2A TPT1 TRA2B TRAF3IP2 TSN UBA1 UFD1 UPF1 UQCRC1 UQCRC2 WIPI1 WNT2 WTAP
Column: 41564_2023_1497_MOESM8_ESM.xlsx-40_h_p_i-Gene_Symbol

Paper: PMC10627835
